Gene lists read by software from the paper's tables and supplementary files (Rummagene). Names were converted to human gene symbols, whatever the organism studied; row order is not kept.

Genes (34): ALYREF, WDR4, NSUN4, FTO, RRP8, WTAP, NUDT16, TRMT6, ALKBH3, IGF2BP3, ZC3H13, IGF2BP2, NSUN7, METTL14, HNRNPC, TRMT61A, TET2, TET1, PUS1, HNRNPA2B1, TRDMT1, YTHDC2, DNMT3A, TRMT10C, RBMX, NSUN6, NAT10, METTL1, YTHDF1, RNMT, YTHDF2, PCIF1, TRUB2, NSUN5
Column: Table_4.xlsx-Sheet1-Supplementary_table_4_The_associations_of_RNA_regulatory_genes_m6A_m5C_ac4C_m1A_m3C_m6Am_m7G_and_Ψ_gene_expressions_with_drug_sensibility
Caption: Click here for additional data file

Genes (43): DNMT3B, METTL1, YTHDF3, YTHDC1, TET2, DNMT1, YBX1, ALYREF, YTHDF2, ALKBH3, METTL3, PUS1, HNRNPA2B1, METTL14, RBMX, NSUN2, WTAP, TRMT61A, RBM15B, DNMT3A, NOP2, YTHDF1, FTO, THUMPD1, NSUN4, ALKBH5, TRMT61B, TRDMT1, RRP8, ZC3H13, NAT10, METTL4, RBM15, HNRNPC, VIRMA, PUS7, TRMT6, ALKBH1, TRUB1, WDR4, IGF2BP1, IGF2BP3, PUS3
Column: Table_3.xlsx-Sheet1-Supplementary_table_3_The_protien_and_protien_interaction_network_of_RNA_regulatory_genes_m6A_m5C_ac4C_m1A_m3C_m6Am_m7G_and_Ψ_from_TCGA; Table_3.xlsx-Sheet1-Unnamed_1
Caption: Click here for additional data file

Paper: PMC9760687
